Paper: PMC6154655
Gene lists read by software from the paper's tables and supplementary files (Rummagene). Names were converted to human gene symbols, whatever the organism studied; row order is not kept.

Column: molecules-22-00632.nxml--Target_Gene
Caption: The information of the 30 potential liver injury targets in Heshouwu is shown in **Table 3**  The information of 39 potential HILI targets in HeshouwuRARABCL2L1PPARGNFE2L2CYP19A1MAPTMCL1CYP1A2NR1I3AHRTP53CASP9CASP3CASP8XBP1PPARAPTPN7ALOX12MMP9CYP2C8CYP1A1CYP1B1DHCR24CCL3SREBF2RXRAPPARD
Genes (27): PPARG, CYP1A2, XBP1, CASP8, CASP9, CYP1A1, MCL1, RXRA, PPARA, CCL3, CASP3, AHR, SREBF2, NFE2L2, ALOX12, CYP2C8, MAPT, MMP9, NR1I3, PTPN7, DHCR24, CYP19A1, RARA, BCL2L1, PPARD, TP53, CYP1B1
